Source: Rummagene, which extracts columns of genes from supplementary tables. Genes are given as human symbols even where the study used another organism, and not in the table's order.

Genes (12): AR ATM BRCA1 BRCA2 ETV4 ETV6 FOXA1 HGF POLD1 POLE RAD51D TBXT
Column: biomedicines-10-01321.nxml--Altered
Caption: (Figure 2). A detailed list of the detected mutations is reported in Appendix B, **Table A2**  List of the 77 detected mutations from the DNA sequencing of 37 prostate cancer-relevant genes (nucleotide aberrations)ATMnonframeshift deletionMSH2missenseSPARCUTR3-IDH1nonframeshift insertionALDH1A1frameshift deletionFOXA1BRCA2HGFPOLEAR

Genes (10): ALDH1A1 AR ATM BRCA2 FOXA1 HGF IDH1 MSH2 POLE SPARC
Column: biomedicines-10-01321.nxml--Gene

Paper: PMC9219949
